Paper: PMC10048219
Source: Rummagene, which extracts columns of genes from supplementary tables. Genes are given as human symbols even where the study used another organism, and not in the table's order.

Column: gels-09-00172.nxml--Gene_Name
Caption: 30 s followed by PCR: 95 °C for 5 s, variable annealing temperature (see **Table 1**)  PCR primers used to quantify mRNA expressionANGPT1BDNFGDNFNGFNTF3VEGFAGAPDH
Genes (7): GDNF ANGPT1 NTF3 VEGFA GAPDH NGF BDNF
